Paper: PMC3663648
Source: Rummagene, which extracts columns of genes from supplementary tables. Genes are given as human symbols even where the study used another organism, and not in the table's order.

Column: 1471-2180-13-104.nxml--Gene_name
Caption: the most consistent and significant changes in expression following influenza A virus infection (Table **2**)  The potential targets of selected miRNA: miR-21*, miR-100*, miR-141, miR-1274a, miR-1274b, and miR-574 -3p are listedCCL17IL22C2orf28TNFSF13CCL1CCL19IL13RA1CYTL1IL18RAPCXCL12TGFB2CRLF3IFNAR1NDUFA4L2TNFAIP3TNFAIP8L2BCL2L2BCLAF1IL1RAPL1
Genes (19): ATRAID BCL2L2 BCLAF1 CCL1 CCL17 CCL19 COXFA4L2 CRLF3 CXCL12 CYTL1 IFNAR1 IL13RA1 IL18RAP IL1RAPL1 IL22 TGFB2 TIPE2 TNFAIP3 TNFSF13
